Paper: PMC12238577
Gene lists read by software from the paper's tables and supplementary files (Rummagene). Names were converted to human gene symbols, whatever the organism studied; row order is not kept.

Column: 41467_2025_61297_MOESM4_ESM.xlsx-Figure_3-Unnamed_0
Genes (60): ATG12 ATG5 BAD BAG3 BAX BCL2L1 CASP10 CASP3 CASP8 CASP8AP2 CHUK COPS8 CRADD CYLD DAB2IP DAXX DDX3X DDX47 DHX58 DIABLO FAS IFIH1 IKBKB IKBKG IRAK1 IRF3 ISG15 MADD MALT1 MAP3K7 MAPK14 MAPK8 MAPK9 MAVS MCL1 NF1 NFKB1 NLRX1 OTUD5 PIK3R1 PIN1 RAF1 RELA RIGI RIPK1 ROCK2 SIKE1 SORT1 STING1 TANK TBK1 TKFC TLR3 TNFRSF10B TRADD TRAF2 TRAF3 TRAF4 TRIM25 ZFP91
